Paper: PMC6313890
Source: Rummagene, which extracts columns of genes from supplementary tables. Genes are given as human symbols even where the study used another organism, and not in the table's order.

Column: vaccines-06-00084.nxml--Markers
Caption: not be exhausted or anergised via negative feedback or immune checkpoints (Table 1 and **Table 2**)  Memory T cells (canonical markers, not exhaustive or mutually exclusive)CD45RACD45ROCD62LIL-7Ra (CD127)CD95CCR7CD103 (αE)CD69CD28CD27CXCR3CD57PD-1
Genes (8): B3GAT1, CCR7, CD27, CD28, CD69, CXCR3, FAS, SELL
